Paper: PMC11008848
Gene lists read by software from the paper's tables and supplementary files (Rummagene). Names were converted to human gene symbols, whatever the organism studied; row order is not kept.

Column: pone.0302050.s005.pdf-0-Genes_of_interest
Genes (34): GOT1 ACSL1 GSS CYBB ALOX15 ACSF2 AKR1C1 GPX4 GCLM ATG5 EPRS1 ACSL6 ACSL3 GCLC AKR1B10 HARS1 FTH1 GSTA1 HEPH FTMT AKR1B1 CYBA ALDH1A1 ATG7 ATP5MC3 FTL CP BRAF HMOX1 HFE EMC2 GSTP1 CARS1 CISD1

Column: pone.0302050.s005.pdf-1-Genes_of_interest
Genes (38): PRDX6 SAT1 NCOA1 KRAS TF PPARG NOX1 HRAS MAP1LC3B VDAC3 HSF1 SLC39A14 RPL8 TP53 PRNP SQSTM1 KEAP1 SLC40A1 PCBP2 IREB2 SLC1A5 VDAC2 HSPB1 SAT2 TFRC TXNRD1 NOX3 MAP1LC3C PANX2 SLC39A8 NRAS SLC7A11 PANX1 NQO1 PTGES2 STEAP3 LPCAT3 STIM1
